Gene lists read by software from the paper's tables and supplementary files (Rummagene). Names were converted to human gene symbols, whatever the organism studied; row order is not kept.

Genes (18): KMT2C KRAS LRP1B LRP2 MAGI2 MUC16 NOTCH1 NOTCH2 NTRK2 PLCG2 POLE RB1 SMARCA4 SOX9 SPEN SPTA1 STK11 TP53
Column: fonc-12-908759.nxml--Gene_1
Caption: was also significantly associated with APC, KRAS, NOTCH1, SMARCA4, STK11, and ATRX mutations ( **Table 2**)  The mutated genes associated with TMBKMT2CKRASLRP1BLRP2MAGI2MUC16NOTCH1NOTCH2NTRK2PLCG2POLERB1SMARCA4SOX9SPENSPTA1STK11TP53

Paper: PMC9331737
